Paper: PMC7297508 (part 2 of 2)
Source: Rummagene, which extracts columns of genes from supplementary tables. Genes are given as human symbols even where the study used another organism, and not in the table's order.

Column: NIHMS1543630-supplement-3.xlsx-Supp_Table_2_Related_to_Fig_4-Gene_Symbol_5
Caption: identify binding partners of FUBP1 that may participate in the regulation of mRNA processing (**Table S2**)
Genes (792): ABCF2, ACACB, ACIN1, ACTA2, ACTG1, ACTRT1, ADAR, ADSL, AGO1, AGO2, AIFM1, AKAP1, ALKBH5, ALYREF, ANXA2, AP1B1, AP2A1, AP2A2, AP2B1, AP2M1, AP2S1, AP3D1, AQR, ARF3, ARHGAP19, ARHGEF2, ARL6IP4, ARPC4, ASF1B, ATAD3A, ATAD3B, ATP1A1, ATP5F1A, ATP5F1B, ATP5F1C, ATXN2, ATXN2L, AURKA, B4GALNT3, BCAS2, BCLAF1, BTBD1, BUB1B-PAK6, BUB3, BUD23, BUD31, BYSL, C11orf98, C1QBP, C1orf35, CAAP1, CACTIN, CAD, CAMK2D, CANX, CAPRIN1, CAPZA1, CAPZB, CASC3, CBLL1, CBX3, CCAR2, CCDC9, CCNK, CCNL1, CCT2, CCT3, CCT4, CCT6A, CCT8, CDC40, CDC5L, CDK11A, CDSN, CELF1, CENPV, CEP290, CFAP20, CFL1, CHD3, CHERP, CHTOP, CIRBP, CKB, CKMT1A, CLASRP, CLINT1, CLK2, CLK3, CNOT1, COIL, CPSF1, CPSF2, CPSF3, CPSF4, CPSF6, CPSF7, CRNKL1, CSDE1, CSNK1A1, CSNK1A1L, CSNK1D, CSNK1E, CSNK2A2, CSTF1, CSTF3, CTDSPL2, CTPS1, CWC15, CWC22, CWC25, CWF19L2, DAZAP1, DBN1, DCAF7, DDX1, DDX17, DDX18, DDX20, DDX21, DDX23, DDX28, DDX39A, DDX39B, DDX3X, DDX3Y, DDX41, DDX42, DDX46, DDX47, DDX49, DDX5, DDX50, DDX6, DES, DGCR8, DHX15, DHX16, DHX30, DHX36, DHX40, DHX57, DHX8, DHX9, DIMT1, DKC1, DNAJA1, DNAJA2, DNAJA3, DNAJB6, DNAJC13, DNAJC9, DNHD1, DPM1, DRG1, DZIP3, EDC3, EEF1A1, EEF1G, EEF2, EFTUD2, EIF2AK2, EIF2S1, EIF2S3B, EIF3A, EIF3B, EIF3C, EIF3D, EIF3F, EIF3I, EIF3L, EIF4A1, EIF4A2, EIF4A3, EIF4E, EIF4ENIF1, EIF4G1, EIF4G3, EIF5A, EIF5B, ELAVL1, ELAVL2, ELAVL4, EMD, ENO1, ENO3, EPB41L5, ERAL1, ERH, EWSR1, EXD2, EXOSC10, EXOSC2, FAM120A, FAM120C, FARSA, FASN, FAU, FBL, FGF20, FIP1L1, FLAD1, FMR1, FRG1, FTSJ3, FUBP1, FUBP3, FUS, FXR1, FXR2, FYTTD1, G3BP1, G3BP2, GAPDH, GAR1, GEMIN4, GJC2, GLYR1, GMPS, GNL2, GNL3, GNL3L, GPATCH4, GPATCH8, GRWD1, GTF2B, GTF2H4, GTPBP1, GTPBP4, GTPBP6, H1-0, H1-1, H1-10, H1-2, H2AC12, H2BC3, H2BC9, H3C15, H4C1, HADHA, HBS1L, HELZ, HLA-B, HNRNPA0, HNRNPA1, HNRNPA1L2, HNRNPA2B1, HNRNPA3, HNRNPAB, HNRNPC, HNRNPCL2, HNRNPD, HNRNPDL, HNRNPF, HNRNPH1, HNRNPH2, HNRNPH3, HNRNPK, HNRNPL, HNRNPM, HNRNPR, HNRNPU, HNRNPUL1, HNRNPUL2, HSD17B4, HSP90AA1, HSP90AB1, HSP90B1, HSPA1B, HSPA1L, HSPA2, HSPA5, HSPA8, HSPA9, HSPD1, HSPH1, IFT122, IGF2BP1, IGF2BP2, IGF2BP3, IK, ILF2, ILF3, IMMT, IMPDH2, INTS7, IRS4, ISY1, ITCH, KEAP1, KHDRBS1, KHDRBS3, KHSRP, KIF1B, KPNA2, KPNA3, KRI1, KRT78, KTN1, LARP1, LARP1B, LARP4, LARP4B, LBR, LDHA, LDHB, LIG3, LLPH, LMNB1, LOC102724594, LPCAT1, LRPPRC, LRRC47, LRRC59, LSG1, LSM11, LSM12, LSM14A, LSM14B, LSM2, LSM3, LSM4, LSM6, LSM8, LTV1, LUC7L, LUC7L2, LUC7L3, LYAR, MAGED1, MAGOH, MARK2, MATR3, MCM3, MCM5, MCM6, MCM7, METTL3, MFAP1, MOV10, MPG, MRPL11, MRPL19, MRPL22, MRPL4, MRPL40, MRPL44, MRPL54, MRPS14, MRPS22, MRPS23, MRPS27, MRPS28, MRPS34, MRPS7, MRPS9, MSI1, MSI2, MTDH, MTHFD1, MTREX, MYBBP1A, MYH10, MYH9, MYL12A, MYL6, NAF1, NAT10, NCBP1, NCBP3, NCOA5, NDUFS3, NHP2, NIFK, NKRF, NKTR, NOB1, NOC3L, NOC4L, NOL12, NONO, NOP10, NOP56, NOP58, NPM1, NSUN2, NSUN5, NUCLEOLIN, NUDT16L1, NUDT21, NUFIP2, NXF1, P4HB, PABPC1, PABPC1L2A, PABPC4, PABPC4L, PABPN1, PAIP1, PAIP2, PAN3, PARP1, PAXBP1, PCBP1, PCBP2, PCNA, PES1, PFDN2, PFDN4, PFDN5, PFN1, PFN2, PGAM5, PHAX, PHB1, PHF6, PHGDH, PHRF1, PKM, PKP4, PLCD3, PLEC, PLEKHO1, PLK1, PLRG1, PLS3, PNN, POLDIP3, POLR1C, POLR2H, POLR3A, POLR3D, POP7, PPIE, PPIG, PPIH, PPIL1, PPIL3, PPIL4, PPP1CA, PPP2R2A, PPWD1, PQBP1, PRDX1, PRDX2, PRDX4, PRDX6, PRKAR2A, PRKDC, PRKRA, PRMT1, PRMT5, PRP4K, PRPF19, PRPF3, PRPF31, PRPF38A, PRPF38B, PRPF4, PRPF40A, PRPF6, PRPF8, PRPH, PRPS2, PRRC2A, PRRC2C, PRSS2, PRSS3, PSMA8, PSMC1, PSMC4, PSPC1, PTBP1, PTBP2, PTBP3, PTCD1, PUF60, PUM1, PUM2, PURA, PYCR3, QKI, R3HDM1, RACK1, RAE1, RALY, RANBP1, RBBP4, RBFOX1, RBFOX2, RBFOX3, RBM10, RBM12B, RBM14, RBM15, RBM15B, RBM17, RBM22, RBM23, RBM25, RBM27, RBM3, RBM39, RBM4, RBM45, RBM5, RBM6, RBM7, RBM8A, RBMS3, RBMX, RC3H2, RCN2, RNGTT, RNPS1, RPA1, RPL10, RPL10A, RPL11, RPL12, RPL13, RPL14, RPL15, RPL17, RPL18, RPL19, RPL21, RPL22, RPL22L1, RPL23, RPL23A, RPL24, RPL26L1, RPL27, RPL27A, RPL28, RPL29, RPL3, RPL30, RPL31, RPL32, RPL34, RPL35, RPL37A, RPL38, RPL4, RPL5, RPL6, RPL7, RPL7A, RPL8, RPL9, RPLP0, RPLP1, RPLP2, RPN1, RPN2, RPS10, RPS11, RPS13, RPS14, RPS15, RPS15A, RPS16, RPS17, RPS18, RPS19, RPS2, RPS20, RPS23, RPS24, RPS25, RPS26, RPS27, RPS28, RPS29, RPS3, RPS3A, RPS4X, RPS4Y1, RPS4Y2, RPS5, RPS6, RPS7, RPS8, RPS9, RPSA, RRP1, RSL1D1, RSRC1, RTCB, RTRAF, RUVBL1, RUVBL2, SACK1H, SAFB, SAFB2, SAP18, SAP30BP, SARS2, SART1, SCAF4, SEC13, SEC16A, SEC23A, SEC23B, SEC24A, SEC24B, SEC24C, SERBP1, SF1, SF3A1, SF3A2, SF3A3, SF3B1, SF3B2, SF3B3, SF3B4, SF3B6, SFPQ, SFSWAP, SKP1, SLC1A5, SLC25A11, SLC25A13, SLC25A3, SLC25A5, SLC25A6, SLTM, SLU7, SLX9, SMAD9, SMN1, SMNDC1, SMU1, SNIP1, SNRNP200, SNRNP27, SNRNP35, SNRNP40, SNRNP70, SNRPA, SNRPA1, SNRPB, SNRPB2, SNRPD1, SNRPD2, SNRPD3, SNRPE, SNRPF, SNU13, SNW1, SON, SPATA31C2, SPEN, SRBD1, SREK1, SRP14, SRPK1, SRPK2, SRRM1, SRRM2, SRRT, SRSF1, SRSF10, SRSF11, SRSF12, SRSF2, SRSF3, SRSF4, SRSF5, SRSF6, SRSF7, SRSF8, SRSF9, SSB, SSBP1, SSRP1, STAU1, STAU2, STEEP1, STOML2, STON2, STRAP, STRBP, SUGP2, SUPT16H, SYNCRIP, TADA2B, TAF2, TAF3, TAF6, TAF7, TARBP2, TARDBP, TBP, TBR1, TCOF1, TCP1, TDRD3, TDRP, TECR, TENT2, TFB1M, TFIP11, THOC1, THOC2, THOC3, THOC5, THOC6, THOC7, THRAP3, TIMM23, TJP2, TMA16, TMED10, TMEM33, TMPO, TOP1, TOP1MT, TOP3B, TRA2A, TRA2B, TRIM11, TRIM25, TRIM27, TRIM28, TRMT112, TSLIG3A, TSLIG3B, TSR1, TUBA1C, TUBB, TUBB2A, TUBB2B, TUBB4B, TUBB6, TUBG1, TUFM, TWNK, TXN, U2AF2, U2SURP, UBA1, UBA52, UBAP2L, UPF1, UPF2, UPF3B, USP10, USP39, UTP14A, VDAC2, VIM, VIRMA, WBP11, WDR33, WDR5, WDR77, WTAP, XAB2, XPO1, XRCC5, XRCC6, XRN2, YBX1, YBX3, YLPM1, YTHDC1, YTHDF1, YTHDF2, YWHAE, YWHAG, YWHAH, YWHAQ, YWHAZ, ZBTB2, ZC3H11A, ZC3H13, ZC3H14, ZC3H18, ZC3H7A, ZC3H7B, ZC3HAV1, ZCCHC10, ZCCHC3, ZCCHC8, ZFR, ZNF207, ZNF326, ZNF593, ZNF638

Column: NIHMS1543630-supplement-3.xlsx-Supp_Table_2_Related_to_Fig_4-Gene_Symbol_6
Caption: identify binding partners of FUBP1 that may participate in the regulation of mRNA processing (**Table S2**)
Genes (978): ABCA3, ABCD1, ABCD3, ABCF2, ACACA, ACACB, ACAP1, ACIN1, ACTA2, ACTC1, ACTG1, ACTR2, ACTR3, ACTRT1, ADAR, ADCY9, ADH6, ADSL, AGO1, AGO2, AHNAK, AIFM1, AKAP1, AKAP8L, ALDH1B1, ALDOA, ALKBH5, ALYREF, ANLN, ANO6, ANXA1, ANXA2, AP1B1, AP2A1, AP2A2, AP2B1, AP2M1, AP2S1, AP3D1, AQR, ARF3, ARHGAP19, ARHGEF2, ARL6IP4, ARPC4, ASF1B, ATAD3A, ATAD3B, ATP1A1, ATP5F1A, ATP5F1B, ATP5F1C, ATP5MF, ATP5PD, ATP6V1A, ATP6V1B2, ATXN2, ATXN2L, AURKA, AXDND1, AZGP1, B4GALNT3, BANF1, BCAS2, BCLAF1, BLMH, BORCS8, BRCA2, BRPF3, BTBD1, BUB1B-PAK6, BUB3, BUD23, BUD31, BYSL, C11orf98, C1QBP, C1orf35, C2CD5, CA1, CAAP1, CACHD1, CACTIN, CAD, CALM2, CALML3, CAMK2D, CANX, CAPRIN1, CAPZA1, CAPZB, CASC3, CAT, CBLL1, CBX3, CCAR2, CCDC171, CCDC9, CCNK, CCNL1, CCT2, CCT3, CCT4, CCT6A, CCT8, CDC40, CDC5L, CDK11A, CDSN, CELF1, CENPV, CEP135, CEP290, CEP295, CFAP20, CFL1, CHCHD3, CHD3, CHERP, CHTOP, CIRBP, CKB, CKMT1A, CKMT2, CLASRP, CLCNKB, CLINT1, CLK2, CLK3, CLTC, CNGB1, CNOT1, COIL, CORO1C, COX17, CPE, CPSF1, CPSF2, CPSF3, CPSF4, CPSF6, CPSF7, CRNKL1, CSDE1, CSNK1A1, CSNK1A1L, CSNK1D, CSNK1E, CSNK2A2, CSTF1, CSTF2, CSTF3, CTDSPL2, CTPS1, CWC15, CWC22, CWC25, CWC27, CWF19L2, DAP3, DAZAP1, DBF4B, DBN1, DCAF7, DDX1, DDX17, DDX18, DDX20, DDX21, DDX23, DDX28, DDX39A, DDX39B, DDX3X, DDX3Y, DDX41, DDX42, DDX46, DDX47, DDX49, DDX5, DDX50, DDX6, DEK, DES, DGCR8, DHX15, DHX16, DHX30, DHX36, DHX38, DHX40, DHX57, DHX8, DHX9, DIMT1, DKC1, DNAJA1, DNAJA2, DNAJA3, DNAJB6, DNAJC13, DNAJC9, DNHD1, DPM1, DPYSL2, DRG1, DZIP3, EDC3, EDC4, EEF1A1, EEF1B2, EEF1D, EEF1G, EEF2, EFTUD2, EIF2AK2, EIF2S1, EIF2S3B, EIF3A, EIF3B, EIF3C, EIF3D, EIF3E, EIF3F, EIF3H, EIF3I, EIF3L, EIF4A1, EIF4A2, EIF4A3, EIF4E, EIF4ENIF1, EIF4G1, EIF4G3, EIF5A, EIF5B, EIF6, ELAVL1, ELAVL2, ELAVL4, EMD, ENO1, ENO3, EPB41L5, ERAL1, ERH, ESS2, ETV3L, EWSR1, EXD2, EXD3, EXOSC10, EXOSC2, FABP5, FAM120A, FAM120C, FAM133B, FARSA, FASN, FAU, FBL, FGF20, FIP1L1, FLAD1, FLNB, FLOT1, FLOT2, FMR1, FRG1, FTSJ3, FUBP1, FUBP3, FUS, FXR1, FXR2, FYTTD1, G3BP1, G3BP2, GAPDH, GAR1, GCM1, GDI2, GEMIN4, GEMIN5, GGCT, GJC2, GLYR1, GMPS, GNAI3, GNB2, GNL2, GNL3, GNL3L, GPATCH11, GPATCH4, GPATCH8, GRSF1, GRWD1, GTF2B, GTF2H4, GTPBP1, GTPBP4, GTPBP6, H1-0, H1-1, H1-10, H1-2, H2AC12, H2BC3, H2BC9, H3C15, H4C1, HACD3, HADHA, HADHB, HAL, HBA1, HBB, HBS1L, HELZ, HLA-B, HNRNPA0, HNRNPA1, HNRNPA1L2, HNRNPA2B1, HNRNPA3, HNRNPAB, HNRNPC, HNRNPCL2, HNRNPCL4, HNRNPD, HNRNPDL, HNRNPF, HNRNPH1, HNRNPH2, HNRNPH3, HNRNPK, HNRNPL, HNRNPLL, HNRNPM, HNRNPR, HNRNPU, HNRNPUL1, HNRNPUL2, HSD17B4, HSP90AA1, HSP90AB1, HSP90B1, HSPA1B, HSPA1L, HSPA2, HSPA4, HSPA5, HSPA8, HSPA9, HSPB1, HSPD1, HSPH1, HYPK, IFT122, IGF2BP1, IGF2BP2, IGF2BP3, IK, ILF2, ILF3, IMMT, IMPDH2, INA, INTS7, IRS4, ISG15, ISY1, ITCH, KEAP1, KHDRBS1, KHDRBS3, KHSRP, KIF1B, KPNA1, KPNA2, KPNA3, KRI1, KRT13, KRT23, KRT78, KTN1, LARP1, LARP1B, LARP4, LARP4B, LBR, LDHA, LDHB, LIG3, LIN28B, LLPH, LMNB1, LOC102724594, LPCAT1, LRPPRC, LRRC47, LRRC59, LSG1, LSM11, LSM12, LSM14A, LSM14B, LSM2, LSM3, LSM4, LSM6, LSM8, LTV1, LUC7L, LUC7L2, LUC7L3, LYAR, LYZ, MAGED1, MAGOH, MAP3K11, MARK2, MAT2A, MATR3, MCF2L2, MCM3, MCM5, MCM6, MCM7, MCRIP1, MDH2, METTL14, METTL17, METTL3, MFAP1, MFAP2, MOV10, MPG, MRPL11, MRPL19, MRPL22, MRPL39, MRPL4, MRPL40, MRPL44, MRPL54, MRPS14, MRPS22, MRPS23, MRPS25, MRPS27, MRPS28, MRPS34, MRPS7, MRPS9, MSI1, MSI2, MTDH, MTHFD1, MTREX, MUCL1, MYBBP1A, MYH10, MYH14, MYH9, MYL12A, MYL6, MYO1B, MYO1D, MYO6, NACA, NAF1, NAT10, NAV1, NCBP1, NCBP3, NCOA5, NDUFS3, NHP2, NIFK, NKAP, NKAPD1, NKRF, NKTR, NOB1, NOC3L, NOC4L, NOL12, NONO, NOP10, NOP56, NOP58, NPM1, NSUN2, NSUN5, NUCLEOLIN, NUDT16L1, NUDT21, NUFIP2, NXF1, NXN, OVCH1, P4HB, PABPC1, PABPC1L2A, PABPC4, PABPC4L, PABPN1, PAIP1, PAIP2, PAN3, PARP1, PAXBP1, PCBP1, PCBP2, PCNA, PDHB, PEBP1, PES1, PFDN1, PFDN2, PFDN4, PFDN5, PFN1, PFN2, PGAM5, PHAX, PHB1, PHB2, PHF6, PHGDH, PHRF1, PIP, PKM, PKP2, PKP4, PLA2G12A, PLCD3, PLEC, PLEKHO1, PLK1, PLRG1, PLS3, PLXNB2, PNN, POLDIP3, POLG, POLR1C, POLR2A, POLR2C, POLR2E, POLR2H, POLR2I, POLR3A, POLR3D, POP7, PPA1, PPIA, PPIE, PPIG, PPIH, PPIL1, PPIL3, PPIL4, PPP1CA, PPP1CB, PPP1R12A, PPP2R2A, PPWD1, PQBP1, PRDX1, PRDX2, PRDX4, PRDX6, PRKAR2A, PRKDC, PRKRA, PRMT1, PRMT5, PRP4K, PRPF19, PRPF3, PRPF31, PRPF38A, PRPF38B, PRPF4, PRPF40A, PRPF6, PRPF8, PRPH, PRPS2, PRRC2A, PRRC2B, PRRC2C, PRSS2, PRSS3, PSMA1, PSMA4, PSMA8, PSMB3, PSMC1, PSMC4, PSPC1, PTBP1, PTBP2, PTBP3, PTCD1, PUF60, PUM1, PUM2, PURA, PYCR3, QKI, R3HDM1, RACK1, RAE1, RALY, RANBP1, RBBP4, RBBP6, RBFOX1, RBFOX2, RBFOX3, RBM10, RBM12B, RBM14, RBM15, RBM15B, RBM17, RBM22, RBM23, RBM25, RBM27, RBM3, RBM39, RBM4, RBM45, RBM5, RBM6, RBM7, RBM8A, RBMS3, RBMX, RBMXL1, RC3H1, RC3H2, RCN2, RERE, RIOX2, RNGTT, RNPS1, RPA1, RPL10, RPL10A, RPL11, RPL12, RPL13, RPL14, RPL15, RPL17, RPL18, RPL18A, RPL19, RPL21, RPL22, RPL22L1, RPL23, RPL23A, RPL24, RPL26L1, RPL27, RPL27A, RPL28, RPL29, RPL3, RPL30, RPL31, RPL32, RPL34, RPL35, RPL35A, RPL37A, RPL38, RPL4, RPL5, RPL6, RPL7, RPL7A, RPL8, RPL9, RPLP0, RPLP1, RPLP2, RPN1, RPN2, RPS10, RPS11, RPS12, RPS13, RPS14, RPS15, RPS15A, RPS16, RPS17, RPS18, RPS19, RPS2, RPS20, RPS23, RPS24, RPS25, RPS26, RPS27, RPS28, RPS29, RPS3, RPS3A, RPS4X, RPS4Y1, RPS4Y2, RPS5, RPS6, RPS7, RPS8, RPS9, RPSA, RRP1, RSL1D1, RSRC1, RTCB, RTRAF, RUVBL1, RUVBL2, SACK1H, SAFB, SAFB2, SAP18, SAP30BP, SARS2, SART1, SCAF4, SCAF8, SEC13, SEC16A, SEC23A, SEC23B, SEC24A, SEC24B, SEC24C, SERBP1, SF1, SF3A1, SF3A2, SF3A3, SF3B1, SF3B2, SF3B3, SF3B4, SF3B5, SF3B6, SFPQ, SFSWAP, SKP1, SLC1A5, SLC25A11, SLC25A13, SLC25A3, SLC25A5, SLC25A6, SLIRP, SLTM, SLU7, SLX9, SMAD9, SMG6, SMN1, SMNDC1, SMU1, SNIP1, SNRNP200, SNRNP27, SNRNP35, SNRNP40, SNRNP70, SNRPA, SNRPA1, SNRPB, SNRPB2, SNRPC, SNRPD1, SNRPD2, SNRPD3, SNRPE, SNRPF, SNU13, SNW1, SOD1, SON, SPATA31C2, SPEN, SPOP, SRBD1, SREK1, SRP14, SRPK1, SRPK2, SRRM1, SRRM2, SRRT, SRSF1, SRSF10, SRSF11, SRSF12, SRSF2, SRSF3, SRSF4, SRSF5, SRSF6, SRSF7, SRSF8, SRSF9, SSB, SSBP1, SSRP1, SSU72L2, ST13, STAU1, STAU2, STEEP1, STMND1, STOML2, STON2, STRAP, STRBP, STXBP1, SUGP2, SUGT1, SUMO3, SUPT16H, SYN1, SYNCRIP, TADA2B, TAF2, TAF3, TAF4, TAF6, TAF7, TARBP1, TARBP2, TARDBP, TBP, TBR1, TCERG1, TCOF1, TCP1, TDRD3, TDRP, TECR, TENT2, TFB1M, TFIP11, THOC1, THOC2, THOC3, THOC5, THOC6, THOC7, THRAP3, TIMM23, TJP2, TKT, TMA16, TMED10, TMEM33, TMPO, TNRC6A, TOE1, TOP1, TOP1MT, TOP3A, TOP3B, TPI1, TPM2, TPM3, TRA2A, TRA2B, TRIM11, TRIM25, TRIM27, TRIM28, TRIO, TRIR, TRMT112, TRRAP, TSHZ2, TSLIG3A, TSLIG3B, TSR1, TSSC4, TUBA1C, TUBA3C, TUBB, TUBB2A, TUBB2B, TUBB4A, TUBB4B, TUBB6, TUBD1, TUBG1, TUFM, TWNK, TXN, U2AF2, U2SURP, UBA1, UBA52, UBAP2, UBAP2L, UCHL1, UPF1, UPF2, UPF3B, UQCRC2, USP10, USP39, UTP14A, UTP4, VAPB, VCP, VDAC2, VIM, VIRMA, VRK1, WBP11, WDR33, WDR5, WDR6, WDR77, WTAP, XAB2, XPO1, XRCC5, XRCC6, XRN2, YBX1, YBX3, YLPM1, YTHDC1, YTHDC2, YTHDF1, YTHDF2, YWHAE, YWHAG, YWHAH, YWHAQ, YWHAZ, ZBTB2, ZBTB44, ZC3H11A, ZC3H13, ZC3H14, ZC3H18, ZC3H7A, ZC3H7B, ZC3HAV1, ZCCHC10, ZCCHC3, ZCCHC8, ZFR, ZNF140, ZNF207, ZNF326, ZNF580, ZNF593, ZNF594, ZNF638

Column: NIHMS1543630-supplement-2.xlsx-Supp_Table_1_Related_to_Fig_1-Gene_Symbol
Caption: 100 TSGs with 10 single guide RNAs (sgRNAs) per each targeted gene (Figure 1A; **Table S1**)
Genes (99): ACVR1B, ACVR2A, AFDN, AJUBA, AOAH, APC, ARHGAP35, ARID1A, ARID1B, ARID2, ASXL1, ATM, ATRX, B2M, BAP1, BCOR, CASP8, CCAR1, CDH1, CDK12, CDKN1A, CDKN1B, CDKN2A, CEBPA, CHD8, CIC, COL4A2, CREBBP, CTCF, DDX3X, DNMT3A, ELF3, EP300, FAT1, FBXW7, FUBP1, GATA3, GPS2, HLA-A, HLA-B, ID3, IL32, KANSL1, KDM5C, KDM6A, KEAP1, KMT2B, KMT2C, KMT2D, LARP4B, MAP2K4, MAP3K1, MBD6, MEN1, MYO6, NAA25, NCOR1, NF1, NF2, NOTCH1, NOTCH2, NPM1, NSD1, PBRM1, PHF6, PIK3R1, PLEKHA6, PTEN, RASA1, RB1, RBM10, RBMX, RERE, RNF43, RPL22, RUNX1, SETD2, SMAD2, SMAD4, SMARCA4, SMARCB1, STAG2, STK11, TBL1XR1, TBX3, TET2, TGFBR2, THRAP3, TNRC6B, TP53, TRIP12, USP28, VHL, WT1, ZC3H13, ZC3H18, ZFP36L1, ZFP36L2, ZNF318
